Source: Rummagene, which extracts columns of genes from supplementary tables. Genes are given as human symbols even where the study used another organism, and not in the table's order.

Genes (19): AAR2, ACTR5, APEX1, BRD8, CTDSPL2, DDB1, DENND10, GTPBP3, HARS2, MRPS10, MSL3, QRICH1, TFIP11, THUMPD2, TRAPPC13, TSTD2, WTAP, ZDHHC3, ZNF527
Column: 12864_2025_Article_12252.nxml-Table_2-Gene_Symbol

Genes (208): ACIN1, ACYP2, AK2, ALDOA, AMPD2, ANXA7, AP2A1, AP3S1, APP, ARFGAP1, ARMC10, ATF2, ATP2A2, ATP2B1, AXL, BNIP3L, C8G, CADM1, CALM1, CAMKK2, CAMSAP2, CAND1, CARHSP1, CD58, CDC34, CDV3, CEPT1, CERS5, CERT1, CLSTN1, CLTA, CUL4B, DBN1, DCAF11, DCAF8, DCTN2, DGUOK, DHX36, DLG1, DMAC2, DPF2, DPH3, DVL3, ECD, EGFL7, EIF4E2, ELMO1, ELOVL1, EMC1, ENPP2, EPN1, ERGIC3, EVI5L, FBXO25, FBXW5, FERMT2, FGL1, FMO5, FXYD1, GABBR1, GIT1, GMPS, GNPTG, GOLIM4, GOLM2, GOSR1, GRAMD2B, GSPT1, GSTK1, HDLBP, HOPX, HRAS, HSBP1, HSDL2, IDH3B, IL11RA, INTS10, ITGA7, KANK1, KRAS, LANCL2, LETM1, LGI4, LIMS2, LRRCC1, LSM14B, LSM5, MAEA, MAGED1, MAPK14, MAPK6, MCFD2, MCTS1, MEAF6, MGAT1, MGRN1, MICU1, MKRN1, MORF4L2, MPPE1, MPST, MPV17, MPV17L, MRPL22, MSRA, MTCH1, MTDH, MTUS1, MXD4, MXRA7, MYH14, N4BP2L2, NAXD, NCKAP1, NDEL1, NDRG2, NEURL1, NGRN, NISCH, NNAT, NOLC1, NPTN, NTAN1, NUCKS1, NUDT3, NUDT5, OPA1, OS9, OSTF1, P2RX5, PACSIN2, PAICS, PALS1, PAPOLA, PC, PCMT1, PDE2A, PDXK, PEX11G, PIK3R1, PITPNA, PKM, POP7, POSTN, PPIH, PPME1, PRKAR1A, PRKCZ, PRMT5, PTGR3, PTPRZ1, QKI, QSOX1, R3HDM2, RAB24, RAE1, RAPGEF1, RBM8A, REPS1, RFC5, RNF170, RPL15, RPL38, RSRC2, SEH1L, SHISA5, SHTN1, SIRT2, SLC16A1, SLC25A23, SLC25A39, SLC35A5, SLC41A2, SLC44A1, SMARCB1, SMIM14, SMIM19, SPCS3, SPRED1, SRSF11, SYT11, TEX2, TEX261, THRA, TIAL1, TIMP1, TLN1, TM6SF1, TMEM184B, TMEM63A, TOMM70, TPD52, TPM3, TRMT10C, TSC22D3, TSC22D4, UAP1, UBE2E3, UGP2, USP5, VAMP8, VDAC3, VEGFA, VPS28, WASF3, WHR1, ZNF205, ZNF706
Column: 12864_2025_12252_MOESM7_ESM.xlsx-01_PFC-L_Switches-GeneID

Genes (234): AARSD1, ABLIM1, ACYP2, AK2, ALDOA, AMY2B, ANAPC11, ANK2, ANK3, ANKRD9, AP3S1, APP, APPL2, ARFGAP1, ARFGAP2, ARHGEF10L, ARHGEF25, ATP2A2, ATP2B1, BACE1, BORCS8, BRD9, BUB3, BZW1, C2CD5, CACNB1, CALM1, CAMSAP2, CAPZB, CBX5, CCNC, CCNL2, CCPG1, CCT8, CD99, CEPT1, CHCHD3, CHPT1, CHTF8, CLTA, CNP, COA6, COMMD1, COX14, CTBP2, CUTC, CWC15, CXXC5, DCAF8, DCTN2, DDAH1, DIMT1, DLG1, DMAC2, DNAJA3, DNAJB5, DNAJB6, DUSP15, EGFL7, EHBP1L1, EIF4E2, EML2, ENPP2, ENSA, EPN1, FBXO25, FBXW5, FGL1, FUBP1, FXR1, G3BP1, GIT1, GMPPA, GMPS, GSPT1, HAUS5, HMGN3, HRAS, HSF2, HSPH1, IDH3B, INTS3, ITGA7, ITPA, JPH1, KBTBD11, KCMF1, KIF1B, KMT5A, KXD1, LAMB2, LCAT, LDB3, LMNA, LPGAT1, MACROH2A1, MAEA, MAF, MAP2K7, MAPK14, MAPKAPK3, MAPRE2, MBNL1, MCRIP1, MEAF6, MEF2C, MEF2D, MFF, MGRN1, MICU1, MINDY3, MKKS, MKRN1, MORF4L2, MPST, MTCH1, MTMR14, MTUS1, MYADM, MYL6, MYL6B, NABP2, NAT14, NAXD, NAXE, NCKAP1, NDEL1, NEURL1, NFE2L2, NFIX, NGRN, NISCH, NME4, NQO2, NTAN1, NUDT3, OPA1, P2RX5, PALM, PALS1, PARVB, PDE2A, PDLIM3, PDLIM5, PDXK, PEX2, PHLDB1, PITPNA, PKIA, POLR1D, PPME1, PPP3CB, PRELID3B, PRKCZ, PRMT5, PRPF31, PTPRA, QKI, QSOX1, RAB24, RAB28, RAC1, RALA, RANGRF, RAP1A, RAPGEF1, RASA1, RBM8A, RCAN1, RCAN2, REPS1, RILPL1, RPL15, RPL38, RSRC2, RTN2, S100A13, SEH1L, SEMA4D, SFPQ, SHISA5, SLC16A1, SLC25A23, SLC25A3, SLC35A5, SLC35H1, SLC40A1, SLMAP, SMARCA1, SMIM19, SMPD4, SSRP1, STIM1, STRN4, STT3A, SYNGR1, SYNPO2, TAF12, TEX2, TFRC, THAP4, THRA, TIMP1, TM6SF1, TMED2, TMEM205, TMEM63A, TOMM70, TPD52, TPM3, TPRKB, TRIM13, TRIM2, TRMU, TSC22D3, TSC22D4, U2AF1L4, UAP1, UBA3, UBAP1, UBR3, UCKL1, UGP2, UPF1, UPF3A, USP9X, VAMP8, VPS28, VPS29, WHR1, YBX3, YWHAE, ZFTRAF1, ZNRF1
Column: 12864_2025_12252_MOESM7_ESM.xlsx-02_PFC-SM_Switches-GeneID

Genes (153): ACYP2, AK2, ALDOA, ALKBH3, ANK3, ANXA7, AP2A1, AP5S1, ARFGAP2, ARHGEF10L, ASB11, ATP2A2, ATP2B1, C8G, CAPZB, CCNC, CCPG1, CCT8, CD99, CDC34, CEBPG, CERS5, CERT1, CLTA, COA6, COMMD1, COX15, CROT, CSNK2A2, CTBP2, CTNNB1, CWC15, DAPK2, DCAF11, DCAF8, DCTN2, DDAH1, DELE1, DMAC1, DNAJB6, ECI1, EI24, ENSA, ERGIC1, EVL, FERMT2, FGGY, FMO1, FXR1, FXYD1, GLUL, GOLIM4, GOLM2, GPX8, GRAMD2B, HMGN3, HNRNPF, HSPH1, IDH3B, IL11RA, IRF2BP2, ITGA7, ITIH4, ITPA, KANK1, KIF1B, LCAT, LGI4, LIMS2, LRRC2, LSM14B, LSM5, MACROH2A1, MAF, MAPK6, MASP1, MCTS1, MEAF6, MEF2C, MEF2D, MKKS, MKRN1, MORF4L2, MPV17, MRPL14, MTIF3, MTMR14, MTUS1, MXD4, MYH14, MYL6, N4BP2L2, NDRG2, NFE2L2, NFIX, NSFL1C, OSTF1, P4HA1, PACSIN2, PC, PCBD2, PCMT1, PDLIM3, PDLIM5, PEX5, PKM, PNPLA2, PPP3CB, PRPF31, QKI, R3HDM2, RAB28, RALA, RBBP5, RBM10, RILPL1, RRBP1, SACM1L, SEH1L, SIRT2, SLC25A3, SLC25A39, SLC35H1, SLC37A4, SLC3A2, SMARCA1, SMARCB1, SMIM19, SSRP1, STAMBP, STAT1, STT3A, SYNPO, SYNPO2, TAF12, TERF1, THAP4, TIAL1, TMED2, TMEM80, TPM3, UBE2L3, UBR3, UCKL1, UGDH, UGP2, USP5, VDAC3, VPS29, YBX3, YWHAE, ZHX1, ZNRF1
Column: 12864_2025_12252_MOESM7_ESM.xlsx-03_L-SM_switches-GeneID

Genes (1803): A1BG, A1CF, A2M, AADAC, AASDH, AASS, ABAT, ABCA1, ABCA10, ABCA3, ABCB11, ABCB4, ABCC1, ABCC2, ABCC6, ABCC9, ABCF2, ABCG4, ABCG5, ABCG8, ABHD1, ABLIM1, ABLIM2, ABRA, ACAA1, ACACB, ACAD10, ACKR3, ACMSD, ACO1, ACOT11, ACOT12, ACOT6, ACOT7, ACOX2, ACP2, ACSL5, ACSM1, ACSM2B, ACSM3, ACSM4, ACTA1, ACTN2, ACTN3, ACVR2B, ADAR, ADCY2, ADGRF1, ADGRG1, ADH1C, ADH4, ADIPOR2, ADORA1, ADORA3, ADPRHL1, ADRA1A, ADRA2C, ADSS1, ADTRP, AFF2, AFM, AFMID, AGBL1, AGMAT, AGO3, AGRN, AGT, AGXT, AGXT2, AHCY, AHDC1, AHSG, AIF1, AJUBA, AK1, AK2, AKAP13, AKAP6, AKR1D1, AKT2, ALB, ALDH1B1, ALDH1L1, ALDH8A1, ALDOB, ALOX15B, ALPK2, ALPK3, AMACR, AMBP, AMDHD1, AMOT, AMOTL1, AMPD1, AMPD3, ANG, ANGPTL3, ANK1, ANK2, ANKRD1, ANKRD10, ANKRD2, ANKRD23, ANKRD28, ANKRD33B, ANKRD52, ANKRD6, ANKRD66, ANKS4B, ANO5, ANP32A, ANP32B, ANPEP, ANTXR2, ANXA4, AOC1, AP4S1, AP5S1, APBB2, APCDD1, APCS, APELA, APOA1, APOA2, APOA4, APOA5, APOB, APOBEC2, APOC2, APOC3, APOC4, APOE, APOF, APOH, AQP4, AQP7, AQP8, AQP9, ARAP1, AREL1, ARFGAP2, ARG1, ARHGAP25, ARHGAP26, ARHGEF28, ARHGEF38, ARHGEF5, ARHGEF6, ARL4D, ARPP21, ART1, ART3, ASAH2, ASB10, ASB11, ASB12, ASB13, ASB14, ASB15, ASB16, ASB18, ASB2, ASB4, ASB5, ASB8, ASCL1, ASGR1, ASGR2, ASPA, ASPG, ASPH, ATF3, ATF7IP2, ATP1A2, ATP1B1, ATP1B3, ATP1B4, ATP23, ATP2A1, ATP2B2, ATP2C1, ATP4A, ATP7B, ATP9A, ATXN1L, ATXN7L1, ATXN7L2, AZGP1, B3GALNT1, B3GALT5, B3GAT1, B3GNT6, BACH2, BAIAP2L1, BAIAP2L2, BANF2, BAZ2A, BBC3, BCAR3, BCKDHB, BCL9L, BCR, BEGAIN, BEST3, BEST4, BHMT, BLCAP, BMPR1A, BNIP3, BOLL, BRAT1, BRCA2, BRI3, BSN, BTBD17, BTD, C1QTNF12, C1QTNF3, C1R, C1S, C2, C2CD5, C3, C4A, C4BPA, C4BPB, C5, C6, C8A, C8B, C9, CA5A, CACNA1S, CACNA2D1, CACNB1, CACNB2, CACNB3, CACNG1, CACNG6, CADPS2, CALML6, CAMK2B, CAMK4, CAND2, CAP2, CAPN3, CAPN5, CAPSL, CASQ1, CASQ2, CASZ1, CAV3, CAVIN4, CBFA2T3, CBLN3, CBLN4, CCDC102A, CCDC120, CCDC181, CCDC190, CCDC198, CCDC85C, CCDC89, CCL21, CCL26, CCL3, CCL4, CCNG1, CCNL1, CCNQ, CCR9, CD14, CD200, CD276, CD4, CD44, CD58, CD5L, CD82, CD8A, CDA, CDC42EP3, CDCA2, CDH1, CDH11, CDH17, CDH2, CDH5, CDK3, CDO1, CDON, CEBPB, CELF2, CEP170B, CEP85, CES1, CES3, CFAP100, CFAP45, CFB, CFD, CFH, CFHR5, CFI, CGN, CHD9, CHDH, CHIA, CHRNA1, CHRNA2, CHRNA9, CHRND, CHST13, CIAO3, CIDEA, CIDEB, CIMAP1C, CIMIP2B, CIT, CKM, CLCN1, CLCN3, CLDN14, CLDN2, CLDN4, CLDN7, CLEC10A, CLEC7A, CLIC5, CLINT1, CLIP4, CLMN, CLSTN2, CLU, CMBL, CMKLR2, CMPK2, CMTM4, CMYA5, CNKSR2, CNST, COBLL1, COL18A1, COL27A1, COL28A1, COMMD7, COQ8A, CORO6, COX6A2, CP, CPB2, CPEB1, CPLX2, CPLX4, CPN1, CPN2, CPNE5, CPS1, CPSF4L, CPT1A, CRACD, CRACR2A, CRB3, CRCP, CREB3L3, CREM, CRHR2, CROCC, CRP, CRYBG2, CRYGS, CSAD, CSMD2, CSPG4, CSRNP3, CSRP3, CTBP2, CTDSPL, CTHRC1, CTNNA3, CTNNAL1, CTNNBIP1, CTSB, CTXN3, CTXND1, CUEDC1, CUL4B, CXCL3, CXCR5, CXXC5, CYB5R1, CYP19A1, CYP1A1, CYP1A2, CYP26A1, CYP2B6, CYP2C18, CYP2C19, CYP2E1, CYP3A4, CYP3A5, CYP4A11, CYP4F2, CYP4V2, CYP7A1, CYP8B1, CYTH3, CYTH4, CYTIP, DAB1, DAB2IP, DAG1, DAO, DBNDD2, DCAF4, DCAF8, DCDC2, DCUN1D2, DDC, DDIT4L, DDR1, DDT, DEFB124, DENND1B, DENND2A, DENND2D, DES, DGKD, DGKZ, DHH, DHRS7, DHRS7C, DIO1, DIRAS1, DISP1, DIXDC1, DKK4, DLC1, DLG2, DLG5, DMAC2, DMGDH, DMPK, DMRT2, DMTN, DNAJC6, DNHD1, DOCK11, DOCK8, DOK4, DOK5, DOT1L, DPP4, DPY19L3, DPYS, DSG2, DSP, DST, DTNA, DUS1L, DUSP2, DUSP26, DUSP29, DYNLL2, DYNLRB2, DYSF, EBF3, ECI1, ECI2, EDA2R, EDN2, EEF1A2, EEF2K, EFNA1, EHBP1L1, EHF, ELF3, ELL, ELOVL2, ELP5, EMC9, EML1, ENAH, ENDOU, ENDOV, ENPP4, ENTPD5, ENTPD8, EPB41L1, EPB41L4B, EPHA1, EPHB2, EPHX1, EPS8L2, ERBB3, ERC1, EREG, ERFE, ERGIC1, ERMP1, ERN1, ESR1, ESRP2, ESRRB, ESRRG, ETV3, EVC2, EYA1, EYA4, F10, F11, F11R, F12, F13B, F2, F5, F7, FABP1, FADS2, FADS6, FAH, FAM107B, FAM110B, FAM149A, FAM177B, FAM20A, FAM222B, FAM234A, FAM240A, FAM3D, FAM43B, FATE1, FBP2, FBXL22, FBXL5, FBXO38, FBXO40, FBXO44, FBXW7, FCAMR, FCGR2B, FCGR3A, FETUB, FFAR2, FFAR3, FGA, FGB, FGD3, FGD4, FGF1, FGF6, FGFR3, FGG, FGL1, FHIP1A, FHL3, FHOD3, FILIP1, FILIP1L, FITM1, FITM2, FLAD1, FLNC, FMO1, FMO2, FMO3, FMO4, FMO5, FNBP1L, FNDC3A, FNIP2, FOLR3, FOXA1, FOXA2, FOXJ1, FOXK1, FOXO6, FOXP1, FOXP2, FPGS, FRMD3, FRMD4B, FRY, FSD1L, FTCD, FTCDNL1, FURIN, FXR1, FXR2, FXYD1, FXYD4, FYB1, FYB2, FYCO1, G0S2, G6PC1, GADL1, GAL3ST1, GALNT1, GALNT17, GALNT6, GAMT, GAR1, GAREM1, GARIN1B, GAS2, GASK1B, GATA6, GBA3, GBX2, GC, GCAT, GCGR, GDF15, GDF2, GGACT, GGCX, GGT1, GGTA1, GHRH, GIMAP8, GIP, GJB1, GK, GLDC, GLIPR1, GLRX, GLT1D1, GLYAT, GLYATL3, GLYCTK, GMFG, GNA11, GNAL, GNAT1, GNAT3, GNB3, GNPTAB, GPAM, GPAT4, GPC4, GPLD1, GPR157, GPR39, GPRASP1, GPRC5B, GPRIN2, GPT, GPX2, GPX7, GRAMD1C, GRAMD2B, GRAMD4, GRAP2, GRB10, GRB7, GRHPR, GRIP2, GRK4, GSDMB, GSE1, GSR, GSTA1, GSTA2, GSTA5, GSTT2, GSTZ1, GTF2H2, GTF2IRD1, GTSE1, GYS2, HAAO, HABP2, HAL, HAMP, HAO1, HAO2, HAUS5, HAUS7, HAVCR1, HBEGF, HCK, HDAC7, HDAC9, HEBP1, HES6, HGD, HGFAC, HHATL, HHIPL1, HHLA2, HIBADH, HIPK2, HLF, HMGCS2, HNF1A, HNF4A, HNF4G, HNRNPF, HOOK1, HOOK2, HOPX, HOXA6, HOXA7, HOXA9, HOXB1, HOXC10, HOXC11, HOXC4, HOXC6, HOXC9, HOXD1, HOXD10, HOXD4, HOXD8, HP, HPCAL4, HPD, HPDL, HPF1, HPSE, HPX, HR, HRC, HRG, HS6ST1, HSBP1L1, HSD17B13, HSD17B2, HSD17B3, HSD17B6, HSF2BP, HSPB3, HSPB7, HSPB8, HTR2B, IBTK, ID1, ID2, IDO2, IFFO2, IFI44, IFI44L, IFIT2, IFITM2, IGF1, IGF1R, IGF2, IGFBP1, IGFN1, IGSF5, IGSF9B, IHH, IL10RB, IL1R1, IL1R2, IL4R, IL7, IL9R, IMPA1, IMPA2, INHBA, INHBC, INIP, INMT, INPP1, INPP4B, INSC, IP6K3, IPO13, IQGAP2, IQSEC1, IRAG2, IRF2, IRF5, IRF6, ISL1, IST1, ITGA7, ITGA9, ITGAL, ITGB1BP2, ITGB3, ITGB5, ITGB6, ITIH1, ITIH2, ITIH3, ITIH4, ITM2B, ITPKA, ITPRID2, IYD, JCAD, JPH1, JPH2, JSRP1, KANK1, KBTBD12, KBTBD13, KBTBD2, KCNE2, KCNIP2, KCNJ11, KCNK17, KCNN3, KCNT1, KCNT2, KCTD21, KDF1, KDSR, KIAA0232, KIAA0408, KIAA0513, KIAA1671, KIFC3, KL, KLB, KLC1, KLF12, KLF15, KLF3, KLHDC2, KLHDC3, KLHDC4, KLHL29, KLHL30, KLHL31, KLHL33, KLHL34, KLHL38, KLHL40, KLHL41, KLKB1, KMO, KNG1, KPNA7, KRABD3, KREMEN1, KRT13, KRT18, KRT222, KRT77, KRT8, KSR1, KYAT1, KYNU, LAD1, LAMB3, LAPTM4B, LARP4B, LARP6, LAYN, LBP, LBX1, LCK, LCN2, LDAH, LDB3, LDLRAD1, LDLRAD2, LDLRAD4, LEAP2, LECT2, LEMD1, LEPR, LHFPL7, LIFR, LIMS2, LINS1, LIPC, LIPE, LIPH, LMCD1, LMO7, LMOD2, LMOD3, LNPEP, LPIN1, LPIN2, LPIN3, LPL, LRAT, LRATD1, LRBA, LRG1, LRMDA, LRP1, LRRC14B, LRRC2, LRRC20, LRRC3, LRRC30, LRRC39, LRRC3C, LRRC52, LRRC8B, LRRC8D, LRRFIP1, LRRN1, LRRN2, LSM14B, LSM4, LSMEM1, LSP1, LSR, LTB4R, LTB4R2, LTN1, LTO1, LY6G5B, LY9, LYNX1, LYRM9, MAB21L3, MADD, MAL2, MAMSTR, MAN1A1, MANBAL, MAOB, MAP2K4, MAP2K6, MAP3K13, MAP3K14, MAP3K15, MAP3K20, MAP3K7CL, MAP4, MAP7, MAPK4, MAPRE2, MAPRE3, MARK2, MASP2, MAST2, MAT1A, MB, MBL2, MBNL3, MCF2L, MCOLN2, ME1, ME3, MEAK7, MED26, MEF2C, MEF2D, MEGF6, MEOX1, MEP1B, MERTK, METAP1D, METTL21C, MFSD1, MGAM, MGMT, MGST1, MIA2, MIB2, MKNK1, MLEC, MLF1, MLIP, MLXIPL, MMAB, MMP11, MMP15, MOCS1, MOGAT1, MOXD1, MPO, MPV17L, MPZL2, MRAP, MRAS, MRLN, MRPL22, MRPL23, MRTFA, MSANTD2, MSTN, MT1A, MT2A, MTMR3, MTR, MTSS1, MTTP, MTUS1, MUC20, MUSTN1, MYADM, MYADML2, MYBPC1, MYBPC2, MYBPH, MYF6, MYH1, MYH14, MYH2, MYH6, MYH7, MYH7B, MYL1, MYL11, MYL12A, MYL2, MYLK, MYLK2, MYLK3, MYLK4, MYO15B, MYO18A, MYO18B, MYO1B, MYO5B, MYO6, MYOD1, MYOG, MYOM1, MYOM2, MYOM3, MYOT, MYOZ1, MYOZ2, MYOZ3, MYPN, NADK, NADK2, NADSYN1, NAGS, NAIP, NAPEPLD, NAV2, NCALD, NCKAP1L, NCKAP5, NCKAP5L, NCMAP, NCOA4, NCOR1, NDFIP1, NEB, NECAB2, NEDD4, NEDD9, NEFH, NET1, NEURL1, NEXN, NFE2L3, NGEF, NHERF1, NHERF2, NHLRC3, NHSL1, NIPAL3, NIPSNAP1, NLRP1, NMRAL1, NMRK2, NOS1, NOTCH1, NPC1L1, NR0B1, NR0B2, NR1D2, NR1H4, NR1I2, NR1I3, NR2F6, NR3C1, NR3C2, NR4A1, NR5A2, NR6A1, NRAP, NRK, NSMCE2, NT5C1A, NT5C2, NT5DC1, NT5E, NTF4, NTMT2, NTSR2, NUAK2, NUDT2, NUDT5, NUGGC, NUPR1, OBSCN, OBSL1, OCIAD2, OCLN, OIT3, ONECUT1, ONECUT2, OPN1LW, OR10A6, OR51E1, OR51E2, ORAI2, ORM1, OSBP2, OSBPL10, OSBPL1A, OSBPL8, OSMR, OSR2, OTC, OXT, P2RX5, P2RX6, P2RY12, PABPC4, PABPN1L, PACSIN3, PADI2, PAH, PALLD, PALM3, PANK3, PAQR5, PAQR7, PARVB, PBLD, PBRM1, PCBD1, PCBP2, PCDH12, PCK1, PCYOX1, PDE4A, PDE4B, PDE4C, PDE4D, PDE4DIP, PDE6A, PDE6C, PDE7A, PDE7B, PDE8A, PDGFA, PDGFRA, PDHA1, PDK4, PDLIM3, PDZK1, PDZK1IP1, PDZRN3, PEBP4, PEMT, PERM1, PES1, PEX14, PFKFB1, PFKM, PGC, PGLYRP2, PGM1, PGPEP1, PHACTR2, PHF21B, PHKA2, PHKG1, PHLDB2, PHTF2, PHYHIPL, PI4KB, PIGR, PIGZ, PIK3C2G, PILRA, PIP4K2B, PIPOX, PITX1, PITX2, PKD2L2, PKIA, PKIG, PKLR, PKP2, PLA2G12B, PLA2G4E, PLA2G7, PLA2R1, PLAAT1, PLAAT3, PLAGL2, PLBD1, PLCB2, PLCD4, PLCH1, PLD1, PLEC, PLEK, PLEKHA7, PLEKHG6, PLEKHG7, PLEKHH3, PLG, PLK2, PLPBP, PLPP2, PLS1, PMEPA1, PMP22, PNPLA1, PNRC2, POGLUT3, POPDC1, POPDC2, PPA1, PPARG, PPARGC1A, PPDPF, PPFIA1, PPFIA4, PPIA, PPIB, PPM1H, PPM1J, PPM1L, PPP1R12B, PPP1R13B, PPP1R14C, PPP1R1A, PPP1R1B, PPP1R27, PPP1R3A, PPP2CA, PPP2R2B, PPP2R3A, PRDM1, PRG4, PRKAA1, PRKAA2, PRKAG3, PRKAR1A, PRKAR2A, PRKCQ, PRLR, PRMT1, PROB1, PROC, PRODH, PRODH2, PROK1, PROM1, PROS1, PROZ, PRPSAP1, PRPSAP2, PRR33, PRRX1, PRUNE2, PRX, PSEN1, PSMA6, PTGER3, PTMS, PTP4A2, PTPN22, PTPRE, PUDP, PXDC1, PYGM, QPRT, R3HDM1, RAB11FIP4, RAB30, RAB33A, RAB43, RAB5A, RAB5C, RAB5IF, RAB7A, RAB9A, RAD18, RAD21L1, RAI1, RAP1B, RAPSN, RARA, RARRES2, RARS1, RASL10B, RASSF3, RASSF5, RBFOX1, RBFOX2, RBFOX3, RBM20, RBM38, RBM47, RBP2, RBP5, RBSN, RCAN1, RCBTB2, RCL1, RDH16, REEP1, REG4, RER1, RET, RETN, RETREG1, RFC1, RFLNA, RFTN2, RFX2, RFX7, RGMA, RGMB, RGN, RGS3, RHOH, RHOU, RIPK4, RIPOR1, RIPPLY1, RLN3, RMDN2, RNASE13, RNF123, RNF126, RNF130, RNF144A, RNF144B, RNF145, RNF152, RNF212, RNF43, RNF7, RNPEPL1, RNPS1, ROCK2, RORC, ROS1, RPL3L, RPS4Y1, RPS6KA2, RPS6KA3, RRAS2, RRBP1, RREB1, RTL1, RTN2, RTN4, RUSC2, RXRA, RXRG, RYR1, RYR3, S1PR3, SAA2, SACM1L, SACS, SALL1, SAMD4A, SARDH, SAXO1, SBK1, SBK3, SBNO2, SCAP, SCHIP1, SCN1B, SCN4A, SCN4B, SCRG1, SDAD1, SDR42E1, SDSL, SEC14L1, SEC14L2, SEC14L3, SEC14L4, SEC14L6, SEC16B, SEL1L3, SELENBP1, SELENOV, SELPLG, SEMA3C, SEMA4B, SEMA4G, SEMA6C, SERINC2, SERPINA1, SERPINA10, SERPINA11, SERPINA3, SERPINA4, SERPINA5, SERPINA6, SERPINA7, SERPINC1, SERPIND1, SERPINF1, SERPINF2, SESTD1, SFMBT2, SFT2D3, SGCA, SGCD, SGCG, SGF29, SGK2, SGMS1, SH2D4B, SH3BGR, SH3BP2, SH3BP4, SH3PXD2A, SH3TC1, SH3TC2, SHANK2, SHCBP1L, SHH, SHISA2, SHISA4, SHLD2, SHMT1, SHROOM1, SHROOM3, SHTN1, SIGIRR, SIRAL2, SIX1, SIX2, SIX4, SLC10A1, SLC11A1, SLC12A3, SLC12A6, SLC13A3, SLC14A2, SLC15A2, SLC16A12, SLC16A14, SLC16A3, SLC16A5, SLC17A1, SLC17A2, SLC17A4, SLC17A9, SLC20A2, SLC22A1, SLC22A15, SLC22A2, SLC22A7, SLC22A9, SLC23A3, SLC25A13, SLC25A15, SLC25A17, SLC25A21, SLC25A22, SLC25A25, SLC25A47, SLC25A48, SLC26A9, SLC27A1, SLC27A2, SLC27A5, SLC29A2, SLC2A2, SLC30A10, SLC33A1, SLC35A3, SLC35E2B, SLC35E4, SLC36A1, SLC38A3, SLC38A4, SLC38A7, SLC39A10, SLC39A14, SLC39A4, SLC39A5, SLC41A3, SLC45A1, SLC45A3, SLC4A1, SLC4A2, SLC4A4, SLC51A, SLC51B, SLC5A1, SLC5A9, SLC67A1, SLC6A1, SLC6A11, SLC6A2, SLC6A6, SLC6A8, SLC7A4, SLC7A7, SLC7A9, SLC8A3, SLC9A5, SLCO1A2, SLCO1B3, SLCO4C1, SLCO5A1, SLMAP, SLN, SMARCD3, SMCO1, SMIM12, SMIM5, SMLR1, SMOC1, SMPD3, SMPDL3B, SMPX, SMTNL1, SMTNL2, SNAI3, SNTN, SNX10, SNX20, SOD3, SORBS2, SOWAHB, SOX11, SP5, SPATA13, SPATA4, SPEG, SPG7, SPI1, SPIDR, SPN, SPNS2, SPOCD1, SPP1, SPP2, SPPL2A, SPRY3, SPSB4, SPTB, SPTBN1, SPTSSB, SREK1, SRI, SRL, SRPK2, SRSF4, SSBP3, SSBP4, SSR1, ST3GAL1, ST3GAL2, ST3GAL3, ST3GAL6, ST6GAL1, ST6GALNAC3, ST8SIA2, ST8SIA5, STAC3, STAMBPL1, STAP2, STARD13, STC2, STEAP3, STEAP4, STN1, STON2, STOX1, STXBP2, STXBP6, SULT1B1, SULT2A1, SULT2B1, SUN1, SUN3, SUPT20H, SUSD3, SYBU, SYNC, SYNDIG1L, SYNJ2, SYNM, SYNPO, SYNPO2L, SYPL2, SYS1, SYT2, SYT6, TACC2, TAFA4, TANC1, TANGO6, TAT, TBC1D14, TBC1D2B, TBC1D30, TBCEL, TBX1, TBX15, TBXAS1, TCF12, TCF4, TCF7L2, TDO2, TEAD1, TECTA, TF, TFDP2, TFEB, TFEC, TFR2, TGFB2, TGM1, THOP1, THPO, TIAM2, TIRAP, TJAP1, TJP2, TJP3, TKFC, TKTL2, TLDC2, TLR8, TM4SF4, TM4SF5, TM6SF2, TMCO2, TMED6, TMEM139, TMEM144, TMEM150B, TMEM164, TMEM171, TMEM182, TMEM185A, TMEM201, TMEM229B, TMEM233, TMEM244, TMEM25, TMEM45B, TMEM63A, TMEM72, TMEM86B, TMEM97, TMLHE, TMOD1, TMOD4, TMPRSS2, TMPRSS6, TNK2, TNNC1, TNNC2, TNNI1, TNNI2, TNNI3, TNNT1, TNNT3, TNRC6A, TNS1, TNS3, TOLLIP, TOP1MT, TP63, TPM1, TPM2, TPM3, TPM4, TPPP, TPPP3, TPST1, TRAF5, TRAPPC13, TRAPPC4, TRAT1, TRDN, TRIM3, TRIM31, TRIM44, TRIM45, TRIM54, TRIM55, TRIM6, TRIM63, TRIM72, TRMT10A, TRMT61A, TRMT61B, TRPM2, TSPEAR, TST, TTC23, TTC3, TTC34, TTC36, TTC39C, TTC4, TTC7A, TTC9, TTLL9, TTN, TTR, TUBA1C, TUBAL3, TUBB4A, TUT4, TWF2, TXNDC11, TXNDC8, UBA3, UBAC1, UBALD2, UBAP1, UBAP2, UBE2G1, UBE3A, UBE3B, UCKL1, UCN, UCP3, UGGT1, UGT1A1, UGT1A6, UGT2A1, UGT2B10, UGT3A2, ULK1, UNC45B, UNC93A, UPB1, UPK2, UPP2, URAD, UROC1, UROS, USP13, USP2, USP28, UTP11, VAV1, VAV2, VEPH1, VGLL2, VKORC1, VLDLR, VSIG10, VSIG4, VSTM5, VTN, VWA8, VWCE, WDFY4, WFDC2, WFIKKN2, WHRN, WNT4, WWC1, XIRP1, XIRP2, XK, XPNPEP2, XPO7, XTBD1, YBX3, YIPF7, ZBP1, ZBTB35, ZBTB38, ZBTB40, ZBTB43, ZBTB7C, ZBTB8B, ZBTB9, ZC3H12D, ZDHHC14, ZDHHC19, ZHX3, ZIC4, ZKSCAN1, ZMAT1, ZMIZ1, ZMYND11, ZMYND15, ZNF185, ZNF274, ZNF311, ZNF366, ZNF385B, ZNF407, ZNF462, ZNF507, ZNF565, ZNF710, ZNF750, ZNF768, ZNF8, ZRANB1
Column: 12864_2025_12252_MOESM8_ESM.xlsx-01_L_v_SM-GeneID

Paper: PMC12771847 (part 1 of 2)
